Paper: PMC8456780 (part 9 of 10)
Gene lists read by software from the paper's tables and supplementary files (Rummagene). Names were converted to human gene symbols, whatever the organism studied; row order is not kept.

Column: mmc4.xlsx-Supplemental_Table3-Unnamed_123
Caption: 1B. The y axis represents a curated list of hematopoietic lineage-specific gene sets (see **Table S3**)  Table S3. Gene sets from previous studies relevant to hematopoiesis, related to Figure 1
Genes (7): AK2, CD68, CEACAM1, CEP70, CYP2J2, SFMBT2, ZNF106

Column: mmc4.xlsx-Supplemental_Table3-Unnamed_124
Caption: 1B. The y axis represents a curated list of hematopoietic lineage-specific gene sets (see **Table S3**)  Table S3. Gene sets from previous studies relevant to hematopoiesis, related to Figure 1
Genes (8): B3GNT7, CD69, DBI, DRC11, MBNL2, MCMBP, MME, UBE2V2

Column: mmc4.xlsx-Supplemental_Table3-Unnamed_125
Caption: 1B. The y axis represents a curated list of hematopoietic lineage-specific gene sets (see **Table S3**)  Table S3. Gene sets from previous studies relevant to hematopoiesis, related to Figure 1
Genes (8): AOAH, CD74, GAS7, LSP1, PIK3AP1, RDH5, TANC1, TRA2A

Column: mmc4.xlsx-Supplemental_Table3-Unnamed_126
Caption: 1B. The y axis represents a curated list of hematopoietic lineage-specific gene sets (see **Table S3**)  Table S3. Gene sets from previous studies relevant to hematopoiesis, related to Figure 1
Genes (8): C3AR1, CD80, FGFR1OP2, IGSF6, NKG7, PTPN2, SLC23A1, ZDHHC17

Column: mmc4.xlsx-Supplemental_Table3-Unnamed_127
Caption: 1B. The y axis represents a curated list of hematopoietic lineage-specific gene sets (see **Table S3**)  Table S3. Gene sets from previous studies relevant to hematopoiesis, related to Figure 1
Genes (8): AIF1, CD82, CXXC5, DEFA3, E2F2, PHF11, TBK1, TREM1

Column: mmc4.xlsx-Supplemental_Table3-Unnamed_128
Caption: 1B. The y axis represents a curated list of hematopoietic lineage-specific gene sets (see **Table S3**)  Table S3. Gene sets from previous studies relevant to hematopoiesis, related to Figure 1
Genes (7): CD84, FGR, MBD2, OLFML1, PSME2, VAT1, VCAN

Column: mmc4.xlsx-Supplemental_Table3-Unnamed_129
Caption: 1B. The y axis represents a curated list of hematopoietic lineage-specific gene sets (see **Table S3**)  Table S3. Gene sets from previous studies relevant to hematopoiesis, related to Figure 1
Genes (7): CCR10, CD86, CDK9, CSGALNACT1, MTMR1, SLC11A1, SLC35E2B

Column: mmc4.xlsx-Supplemental_Table3-Unnamed_130
Caption: 1B. The y axis represents a curated list of hematopoietic lineage-specific gene sets (see **Table S3**)  Table S3. Gene sets from previous studies relevant to hematopoiesis, related to Figure 1
Genes (6): CD9, CEL, IDH3A, PRKCB, PTGIR, RBM26

Column: mmc4.xlsx-Supplemental_Table3-Unnamed_131
Caption: 1B. The y axis represents a curated list of hematopoietic lineage-specific gene sets (see **Table S3**)  Table S3. Gene sets from previous studies relevant to hematopoiesis, related to Figure 1
Genes (6): CLIC3, DNAH10, FABP4, LPO, PRKCD, UTP18

Column: mmc4.xlsx-Supplemental_Table3-Unnamed_132
Caption: 1B. The y axis represents a curated list of hematopoietic lineage-specific gene sets (see **Table S3**)  Table S3. Gene sets from previous studies relevant to hematopoiesis, related to Figure 1
Genes (6): CCR3, CDA, ENC1, TLR10, TNC, TYMP

Column: mmc4.xlsx-Supplemental_Table3-Unnamed_133
Caption: 1B. The y axis represents a curated list of hematopoietic lineage-specific gene sets (see **Table S3**)  Table S3. Gene sets from previous studies relevant to hematopoiesis, related to Figure 1
Genes (7): CCR5, CDH4, CNOT11, HLA-DMB, P2RY14, ST6GALNAC2, TPI1

Column: mmc4.xlsx-Supplemental_Table3-Unnamed_134
Caption: 1B. The y axis represents a curated list of hematopoietic lineage-specific gene sets (see **Table S3**)  Table S3. Gene sets from previous studies relevant to hematopoiesis, related to Figure 1
Genes (7): CD84, CDIPT, PRKD2, TMEM38B, TMIGD3, TNFRSF1B, TRPV5

Column: mmc4.xlsx-Supplemental_Table3-Unnamed_135
Caption: 1B. The y axis represents a curated list of hematopoietic lineage-specific gene sets (see **Table S3**)  Table S3. Gene sets from previous studies relevant to hematopoiesis, related to Figure 1
Genes (7): CDK5R1, LRP1, MCOLN2, MS4A3, SYNE1, TRPV6, ZNF22

Column: mmc4.xlsx-Supplemental_Table3-Unnamed_136
Caption: 1B. The y axis represents a curated list of hematopoietic lineage-specific gene sets (see **Table S3**)  Table S3. Gene sets from previous studies relevant to hematopoiesis, related to Figure 1
Genes (7): APEX1, CDK9, GPR183, HMGN2, PRTN3, PTAR1, ZFP37

Column: mmc4.xlsx-Supplemental_Table3-Unnamed_137
Caption: 1B. The y axis represents a curated list of hematopoietic lineage-specific gene sets (see **Table S3**)  Table S3. Gene sets from previous studies relevant to hematopoiesis, related to Figure 1
Genes (6): CDKN1B, CMC2, EFNA4, MSR1, TRPV2, WDR49

Column: mmc4.xlsx-Supplemental_Table3-Unnamed_138
Caption: 1B. The y axis represents a curated list of hematopoietic lineage-specific gene sets (see **Table S3**)  Table S3. Gene sets from previous studies relevant to hematopoiesis, related to Figure 1
Genes (6): CCL3, CCR7, CDKN2D, CTSG, GAS7, TANC2

Column: mmc4.xlsx-Supplemental_Table3-Unnamed_139
Caption: 1B. The y axis represents a curated list of hematopoietic lineage-specific gene sets (see **Table S3**)  Table S3. Gene sets from previous studies relevant to hematopoiesis, related to Figure 1
Genes (6): CCL1, CD68, CDS2, CXCL3, DGKA, MAPRE1

Column: mmc4.xlsx-Supplemental_Table3-Unnamed_140
Caption: 1B. The y axis represents a curated list of hematopoietic lineage-specific gene sets (see **Table S3**)  Table S3. Gene sets from previous studies relevant to hematopoiesis, related to Figure 1
Genes (6): CASP2, CCL4, CEL, CEP112, CXCL2, SECTM1

Column: mmc4.xlsx-Supplemental_Table3-Unnamed_141
Caption: 1B. The y axis represents a curated list of hematopoietic lineage-specific gene sets (see **Table S3**)  Table S3. Gene sets from previous studies relevant to hematopoiesis, related to Figure 1
Genes (6): CES1, CSRNP1, CXCL9, FES, HMGB2, PAPOLA

Column: mmc4.xlsx-Supplemental_Table3-Unnamed_142
Caption: 1B. The y axis represents a curated list of hematopoietic lineage-specific gene sets (see **Table S3**)  Table S3. Gene sets from previous studies relevant to hematopoiesis, related to Figure 1
Genes (5): CFD, EXOSC9, PDGFB, PSMB8, SPON2

Column: mmc4.xlsx-Supplemental_Table3-Unnamed_143
Caption: 1B. The y axis represents a curated list of hematopoietic lineage-specific gene sets (see **Table S3**)  Table S3. Gene sets from previous studies relevant to hematopoiesis, related to Figure 1
Genes (6): ACTG1, AGPS, CHGA, SIGLEC1, TALDO1, ZNF608

Column: mmc4.xlsx-Supplemental_Table3-Unnamed_144
Caption: 1B. The y axis represents a curated list of hematopoietic lineage-specific gene sets (see **Table S3**)  Table S3. Gene sets from previous studies relevant to hematopoiesis, related to Figure 1
Genes (5): AHRR, CHGB, CXCL8, ITGA3, SIRPB1

Column: mmc4.xlsx-Supplemental_Table3-Unnamed_145
Caption: 1B. The y axis represents a curated list of hematopoietic lineage-specific gene sets (see **Table S3**)  Table S3. Gene sets from previous studies relevant to hematopoiesis, related to Figure 1
Genes (5): AHCY, CHI3L1, LILRB4, SH3KBP1, TRAF5

Column: mmc4.xlsx-Supplemental_Table3-Unnamed_146
Caption: 1B. The y axis represents a curated list of hematopoietic lineage-specific gene sets (see **Table S3**)  Table S3. Gene sets from previous studies relevant to hematopoiesis, related to Figure 1
Genes (6): CDC42SE2, CHIT1, LILRB2, LYZ, MAPKAPK2, MDFIC

Column: mmc4.xlsx-Supplemental_Table3-Unnamed_147
Caption: 1B. The y axis represents a curated list of hematopoietic lineage-specific gene sets (see **Table S3**)  Table S3. Gene sets from previous studies relevant to hematopoiesis, related to Figure 1
Genes (6): CD72, CHCHD7, CHPF2, GABARAP, LYN, TACR1

Column: mmc4.xlsx-Supplemental_Table3-Unnamed_148
Caption: 1B. The y axis represents a curated list of hematopoietic lineage-specific gene sets (see **Table S3**)  Table S3. Gene sets from previous studies relevant to hematopoiesis, related to Figure 1
Genes (6): CHSY3, GNG7, MTRR, PAFAH1B2, RELB, ZCCHC7

Column: mmc4.xlsx-Supplemental_Table3-Unnamed_149
Caption: 1B. The y axis represents a curated list of hematopoietic lineage-specific gene sets (see **Table S3**)  Table S3. Gene sets from previous studies relevant to hematopoiesis, related to Figure 1
Genes (6): CD300LB, CKAP4, EPHX1, PIK3AP1, RAB28, RAB8A

Column: mmc4.xlsx-Supplemental_Table3-Unnamed_150
Caption: 1B. The y axis represents a curated list of hematopoietic lineage-specific gene sets (see **Table S3**)  Table S3. Gene sets from previous studies relevant to hematopoiesis, related to Figure 1
Genes (6): BRD10, CLEC1A, CYBB, FCAR, GNA13, IGLL5

Column: mmc4.xlsx-Supplemental_Table3-Unnamed_151
Caption: 1B. The y axis represents a curated list of hematopoietic lineage-specific gene sets (see **Table S3**)  Table S3. Gene sets from previous studies relevant to hematopoiesis, related to Figure 1
Genes (6): APMAP, C2, CLEC1B, EFNA1, IGFLR1, VRK2

Column: mmc4.xlsx-Supplemental_Table3-Unnamed_152
Caption: 1B. The y axis represents a curated list of hematopoietic lineage-specific gene sets (see **Table S3**)  Table S3. Gene sets from previous studies relevant to hematopoiesis, related to Figure 1
Genes (6): CAT, CLEC2B, CP, DIAPH3, HOPX, MIER3

Column: mmc4.xlsx-Supplemental_Table3-Unnamed_153
Caption: 1B. The y axis represents a curated list of hematopoietic lineage-specific gene sets (see **Table S3**)  Table S3. Gene sets from previous studies relevant to hematopoiesis, related to Figure 1
Genes (6): ACP1, CLEC2D, CORO6, PGD, RFXANK, TLR10

Column: mmc4.xlsx-Supplemental_Table3-Unnamed_154
Caption: 1B. The y axis represents a curated list of hematopoietic lineage-specific gene sets (see **Table S3**)  Table S3. Gene sets from previous studies relevant to hematopoiesis, related to Figure 1
Genes (6): CLEC3B, DEFA4, HLA-DPB1, LIME1, TGFB1I1, TSEN15

Column: mmc4.xlsx-Supplemental_Table3-Unnamed_155
Caption: 1B. The y axis represents a curated list of hematopoietic lineage-specific gene sets (see **Table S3**)  Table S3. Gene sets from previous studies relevant to hematopoiesis, related to Figure 1
Genes (6): CLEC4C, DEFA1, IPCEF1, PAG1, PTS, RAP2C

Column: mmc4.xlsx-Supplemental_Table3-Unnamed_156
Caption: 1B. The y axis represents a curated list of hematopoietic lineage-specific gene sets (see **Table S3**)  Table S3. Gene sets from previous studies relevant to hematopoiesis, related to Figure 1
Genes (6): CLEC5A, HCST, IL1RN, LY86, MIF, STK38L

Column: mmc4.xlsx-Supplemental_Table3-Unnamed_157
Caption: 1B. The y axis represents a curated list of hematopoietic lineage-specific gene sets (see **Table S3**)  Table S3. Gene sets from previous studies relevant to hematopoiesis, related to Figure 1
Genes (6): CLEC6A, CORT, FBLN1, NEDD9, SIVA1, SOX4

Column: mmc4.xlsx-Supplemental_Table3-Unnamed_158
Caption: 1B. The y axis represents a curated list of hematopoietic lineage-specific gene sets (see **Table S3**)  Table S3. Gene sets from previous studies relevant to hematopoiesis, related to Figure 1
Genes (6): CLEC7A, GH1, HS3ST3B1, IGF1R, MIER1, SIGLEC14

Column: mmc4.xlsx-Supplemental_Table3-Unnamed_159
Caption: 1B. The y axis represents a curated list of hematopoietic lineage-specific gene sets (see **Table S3**)  Table S3. Gene sets from previous studies relevant to hematopoiesis, related to Figure 1
Genes (6): ACTB, CLTC, CPVL, GMFB, NKD2, SYNE2

Column: mmc4.xlsx-Supplemental_Table3-Unnamed_160
Caption: 1B. The y axis represents a curated list of hematopoietic lineage-specific gene sets (see **Table S3**)  Table S3. Gene sets from previous studies relevant to hematopoiesis, related to Figure 1
Genes (6): BOD1L1, CCL7, CMTM6, IGLL1, IL17RE, PROS1

Column: mmc4.xlsx-Supplemental_Table3-Unnamed_161
Caption: 1B. The y axis represents a curated list of hematopoietic lineage-specific gene sets (see **Table S3**)  Table S3. Gene sets from previous studies relevant to hematopoiesis, related to Figure 1
Genes (6): CNP, IL1A, RASGEF1B, RNPEP, SHISA2, WDR35

Column: mmc4.xlsx-Supplemental_Table3-Unnamed_162
Caption: 1B. The y axis represents a curated list of hematopoietic lineage-specific gene sets (see **Table S3**)  Table S3. Gene sets from previous studies relevant to hematopoiesis, related to Figure 1
Genes (5): AZIN2, CNR1, IL1B, RSAD1, YWHAZ

Column: mmc4.xlsx-Supplemental_Table3-Unnamed_163
Caption: 1B. The y axis represents a curated list of hematopoietic lineage-specific gene sets (see **Table S3**)  Table S3. Gene sets from previous studies relevant to hematopoiesis, related to Figure 1
Genes (5): COL8A1, GLRX, IL19, RPS6KA4, ZNF248

Column: mmc4.xlsx-Supplemental_Table3-Unnamed_165
Caption: 1B. The y axis represents a curated list of hematopoietic lineage-specific gene sets (see **Table S3**)  Table S3. Gene sets from previous studies relevant to hematopoiesis, related to Figure 1
Genes (5): COPA, DNAJC1, LPAR2, MMP9, SDK2

Column: mmc4.xlsx-Supplemental_Table3-Unnamed_167
Caption: 1B. The y axis represents a curated list of hematopoietic lineage-specific gene sets (see **Table S3**)  Table S3. Gene sets from previous studies relevant to hematopoiesis, related to Figure 1
Genes (5): CORT, NIT2, PPIA, SOD3, TASL

Column: mmc4.xlsx-Supplemental_Table3-Unnamed_168
Caption: 1B. The y axis represents a curated list of hematopoietic lineage-specific gene sets (see **Table S3**)  Table S3. Gene sets from previous studies relevant to hematopoiesis, related to Figure 1
Genes (5): APP, CORO1C, COX4I1, DERA, NR3C1

Column: mmc5.xlsx-Supplemental_Table4-Unnamed_3
Caption: lineage progenitor clusters had differential enrichment of G2M checkpoint and S phase gene signatures (**Table S4**)  Table S4. Gene sets mainly used in lineage scoring and AUCell analyses in this study, related to Figures 2, 3, 5, and 6
Genes (11): ADAM28, AVP, CLC, ELANE, EPOR, HMGB2, HOPX, MCM5, MPIG6B, TCIM, VPREB1

Column: mmc5.xlsx-Supplemental_Table4-Unnamed_4
Genes (10): ADAM8, AZU1, CDK1, EPX, HOPX, KLF1, OIT3, PCNA, PF4, VPREB3

Column: mmc5.xlsx-Supplemental_Table4-Unnamed_5
Genes (10): ACKR5, AIF1, GP9, IL5RA, LTB, MLLT3, NUSAP1, PRTN3, TFR2, TYMS

Column: mmc5.xlsx-Supplemental_Table4-Unnamed_6
Genes (11): AKR1C3, AVP, CFD, CSF2RB, DNTT, FEN1, GRAP2, LYVE1, RBPMS, UBE2C, VWF

Column: mmc5.xlsx-Supplemental_Table4-Unnamed_7
Genes (10): ALDH1A1, APOE, BEX1, BIRC5, CRHBP, EBF1, HDC, MCM2, MPO, SELP

Column: mmc5.xlsx-Supplemental_Table4-Unnamed_8
Genes (10): ALOX5, APOC1, AREG, CAVIN1, CD79A, CSF1R, FCN3, IL33R, MCM4, TPX2

Column: mmc5.xlsx-Supplemental_Table4-Unnamed_9
Genes (10): ANKRD12, CD79B, CNRIP1, CST7, HMGA2, KDR, KLF2, PRG2, RRM1, TOP2A

Column: mmc5.xlsx-Supplemental_Table4-Unnamed_10
Genes (8): ANXA5, BACE2, CLEC9A, CTSG, MMRN2, NDC80, NPR3, UNG

Column: mmc5.xlsx-Supplemental_Table4-Unnamed_11
Genes (7): ALOX5, APP, CKS2, GINS2, HLF, MAFF, STAB2

Column: mmc5.xlsx-Supplemental_Table4-Unnamed_12
Genes (7): AREG, CEBPB, MCM6, MECOM, NTS, NUF2, SLC18A2

Column: mmc5.xlsx-Supplemental_Table4-Unnamed_13
Genes (6): ALOX5AP, APLNR, ARMCX2, CD52, CDCA7, CKS1B

Column: mmc5.xlsx-Supplemental_Table4-Unnamed_14
Genes (5): BAALC, COL4A2, DTL, MKI67, MSRB3

Column: mmc5.xlsx-Supplemental_Table4-Unnamed_15
Genes (6): ADAM28, BCL11A, CLEC4M, MS4A3, PRIM1, TMPO

Column: mmc5.xlsx-Supplemental_Table4-Unnamed_16
Genes (6): BIRC3, CENPF, EXD3, HOXB2, RBP1, UHRF1

Column: mmc5.xlsx-Supplemental_Table4-Unnamed_17
Genes (6): CD14, CENPU, CEP15, JAML, LMO4, TACC3

Column: mmc5.xlsx-Supplemental_Table4-Unnamed_18
Genes (6): CCL19, CDH5, HELLS, NRIP1, PIMREG, SLC45A3

Column: mmc5.xlsx-Supplemental_Table4-Unnamed_19
Genes (6): CCL20, FGF23, GUCY1A1, HPGD, RFC2, SMC4

Column: mmc5.xlsx-Supplemental_Table4-Unnamed_20
Genes (6): BEX2, CCL8, CCNB2, COL4A1, CPA3, RPA2

Column: mmc5.xlsx-Supplemental_Table4-Unnamed_21
Genes (6): CCNG2, CKAP2L, MDK, NASP, RHEX, TM4SF18

Column: mmc5.xlsx-Supplemental_Table4-Unnamed_22
Genes (6): ANXA1, CD200, CKAP2, IL18, NR2F2, RAD51AP1

Column: mmc5.xlsx-Supplemental_Table4-Unnamed_23
Genes (6): AURKB, CCL3, CD40, ECSCR, GMNN, TNFSF10

Column: mmc5.xlsx-Supplemental_Table4-Unnamed_24
Genes (5): ANGPTL4, BUB1, CD44, GNAI1, WDR76

Column: mmc5.xlsx-Supplemental_Table4-Unnamed_25
Genes (6): ADGRG1, CD52, FEZ1, KIF11, PLIN2, SLBP

Column: mmc5.xlsx-Supplemental_Table4-Unnamed_26
Genes (6): ANP32E, BST2, CCNE2, CD59, CLDN5, MEIS2

Column: mmc5.xlsx-Supplemental_Table4-Unnamed_27
Genes (6): CH25H, DNASE1L3, HPGDS, PLAAT4, TUBB4B, UBR7

Column: mmc5.xlsx-Supplemental_Table4-Unnamed_28
Genes (6): ALDH1A1, ANGPT2, CLEC2B, ECM1, GTSE1, POLD3

Column: mmc5.xlsx-Supplemental_Table4-Unnamed_29
Genes (6): CREM, CXCL8, KIF20B, MSH2, PLPP3, RGS10

Column: mmc5.xlsx-Supplemental_Table4-Unnamed_30
Genes (6): ATAD2, CRHBP, HJURP, IGFBP4, NLK, PCBD1

Column: mmc5.xlsx-Supplemental_Table4-Unnamed_31
Genes (6): CDCA3, CSF2RB, CTSO, ID1, RAD51, S100A16

Column: mmc5.xlsx-Supplemental_Table4-Unnamed_32
Genes (6): CXCL1, CXCL3, ICA1, JPT1, RRM2, WWTR1

Column: mmc3.xlsx-Supplemental_Table2-Unnamed_1
Caption: expression patterns of canonical stem/progenitor and hematopoietic lineage marker genes (Figures 1B, S2A−S2C; and **Table S2**)  Table S2. Top 30 differentially expressed genes per cluster, related to Figure 1
Genes (444): ABCC4, ACKR1, ACKR5, ACY3, ADA, ADAM28, ADGRG1, AFF1, AHSP, AKAP12, AKAP19, ALAS2, ALDH1A1, ALOX5, ALOX5AP, ANGPT1, ANGPT2, ANGPTL4, ANK1, ANKRD28, ANLN, ANXA1, ANXA2, APLNR, APOC1, APOE, AREG, ARHGAP25, ARMH1, ARPP21, ASPM, ATP8B4, AURKA, AURKB, AVP, AZU1, BAALC, BACE2, BAHCC1, BEX1, BEX2, BIN1, BIRC5, BLNK, BLVRB, BST2, BUB1, C1QTNF4, CAVIN1, CCDC50, CCL3, CCNA2, CCNB1, CCNB2, CD14, CD24, CD34, CD52, CD68, CD69, CD79A, CD79B, CD83, CD9, CDC20, CDC25B, CDCA2, CDCA3, CDCA5, CDCA8, CDH5, CDK1, CDKN2C, CDKN3, CEBPA, CEBPB, CEBPD, CENPA, CENPE, CENPF, CEP55, CFD, CFP, CIB2, CITED4, CKAP2L, CKB, CLC, CLDN10, CLDN5, CLEC11A, CLEC12A, CLEC4C, CLEC4M, CLMB, CLNK, CMTM8, CNRIP1, COBLL1, COL4A1, COL4A2, CPA3, CPPED1, CR1L, CRYGD, CSF1R, CSF2RB, CSF3R, CST3, CST7, CSTA, CTSE, CTSG, CTSH, CTSZ, CXADR, CXCL2, CXCL3, CXCL8, CYBB, CYGB, CYTH4, CYTIP, DEPDC1, DEPTOR, DHRS9, DLGAP5, DLK1, DMTN, DNASE1L3, DNMT3A, DNTT, E2F2, E2F8, EBF1, ECM1, ECSCR, ELANE, EPB42, EPCAM, EPOR, EPX, ESCO2, EVL, EXD3, EXO1, FAM111B, FAM178B, FBXO5, FBXW7, FCER1A, FCN3, FERMT3, FEZ1, FGF23, FHIT, FHL2, FHL3, FLT3, FNDC3B, FOXM1, GAS6, GATA1, GATA2, GMPR, GNAI1, GNG7, GPR183, GRAP2, GTSE1, GUCY1A1, GYPA, GYPB, GYPC, H1-1, H1-5, H2AC16, H3C2, H3C8, H4C3, HBA1, HBA2, HBB, HBD, HBG1, HBG2, HBM, HBZ, HCST, HDC, HEMGN, HES6, HGF, HJURP, HMGA2, HMMR, HOPX, HOXA9, HOXB2, HPGD, HPGDS, HSH2D, HSPA5, ICAM3, ICAM4, ID1, IDS, IFI6, IGFBP4, IGLL1, IGSF10, IGSF6, IL18, IL2RG, IL33R, IL3RA, IL40, IL5RA, IL6R, IL7R, IRF7, IRF8, ITGA2B, ITGB7, ITM2A, JAML, JCHAIN, KBTBD11, KCNAB2, KCNE5, KCNH2, KCNK17, KCTD12, KDR, KIF11, KIF14, KIF15, KIF20A, KIF23, KIF2C, KIF4A, KIFC1, KLF1, KNSTRN, LAPTM5, LAT2, LCN6, LDLRAD4, LEF1, LGALS1, LGALS3BP, LGMN, LILRA4, LILRB4, LMNA, LMO4, LPIN1, LSP1, LST1, LTB, LY86, LYST, LYVE1, LYZ, MAFF, MATK, MDK, MDM2, MED13L, MEIS2, MELK, MKI67, MLLT3, MLXIP, MME, MMRN2, MNDA, MPEG1, MPO, MS4A3, MS4A4A, MSRB3, MT-ATP6, MT-CO1, MT-CO2, MT-CO3, MT-CYB, MT-ND1, MT-ND2, MT-ND3, MT-ND4, MT-ND5, MXD3, MYADM, MYL4, MZB1, NCAPH, NCF1, NDC80, NEIL1, NEK2, NIBAN3, NKG7, NLK, NPR3, NPW, NPY, NR2F2, NRIP1, NTS, NUF2, NUSAP1, OIT3, OSBP2, P2RY8, PAG1, PBK, PBX1, PCBD1, PDLIM1, PDLIM2, PHOSPHO1, PIMREG, PLAAT4, PLEK, PLEK2, PLIN2, PLK1, PLPP3, PLPPR3, PMP22, PNMT, POU2AF1, PPP3CC, PRAM1, PRDX1, PRG2, PRKAR2B, PRSS2, PRTN3, PSRC1, PSTPIP2, PTGS1, PTTG1, PTX3, PYGL, QPRT, QRSL1, RAB31, RAB32, RACGAP1, RAMP1, RASAL3, RBP1, RBPMS, RETN, RFLNB, RGL4, RGS10, RGS18, RHAG, RHCE, RHD, RHEX, RNASE2, RNASE3, RNASE6, RRM2, RTKN2, RUBCNL, S100A10, S100A16, S100A6, SAMHD1, SCT, SEL1L3, SELENBP1, SELL, SEMA4A, SERPINB10, SERPINB8, SERPINF1, SHD, SKA1, SKA3, SLC18A2, SLC2A5, SLC40A1, SLC45A3, SLC4A1, SMAGP, SMIM1, SMIM10, SMIM24, SMPD3, SPC24, SPC25, SPIB, SPINK2, SPNS3, SPTB, SRGN, STAB2, STXBP5, STXBP6, TAOK3, TCIM, TESPA1, TFR2, TGFBI, TIFA, TIMP3, TK1, TLCD4, TM4SF18, TMCC2, TMEM243, TNFSF10, TNFSF13B, TNNI2, TOP1MT, TOP2A, TPM1, TPX2, TRH, TRIB2, TRIM10, TROAP, TSPAN14, TSPO2, TSPOAP1, TST, TTC7A, TTK, UBE2C, UGCG, UHRF1, UMODL1, UNC93B1, VPREB1, VPREB3, WWTR1, ZBTB16, ZCCHC7

Column: mmc8.xlsx-JMML_vs_Ontogeny_HSC_MPP-Supplemental_Table_7_Differentially_expressed_genes_between_JMML_and_MF_versus_normal_ontogeny_in_each_lineage_related_to_Figure_6
Caption: performed to compare cells from JMML and MF to normal ontogeny in each lineage (**Table S7**)  Table S7. Differentially expressed genes between JMML and MF versus normal ontogeny in each lineage, related to Figure 6A complete list of differentially expressed genes between JMML and MF versus normal ontogeny in each lineage
Genes (109): AKR1C3, ALYREF, AREG, ARHGAP45, ARID5A, ATF3, BEX1, BTG3, C1orf21, CD27, CD48, CD7, CD81, CD83, CEBPB, CKB, CLEC11A, CLEC2B, CLEC9A, CRHBP, CRYGD, CXCL3, CXCL8, DDIT3, DDX3Y, DLK1, DPPA4, DST, EREG, EVA1B, FAM43A, FBLN5, FCMR, FKBP9, GGA1, GSTM3, GSTM5, H1-10, H1-2, H1-3, H1-5, H2AC25, H2AC8, H4C5, HCST, HDGFL3, HERPUD1, HLA-DQA1, HOXA10, HSBP1L1, HSPA1A, HSPA1B, HSPA5, ID2, IFI44, IFI44L, IL2RG, IRF1, IRF9, JUND, KLF2, LAT2, LCK, LGALS1, LGALS3BP, LMNA, LST1, LTB, MAFF, MAP3K13, MAP9, MCL1, MGAT4A, MGST1, MLF1, MT-ATP8, MYC, MZB1, NKAIN2, PBX1, PER1, PIM1, PNP, PPP1R14B, PRDX2, PRSS2, PTGS2, PTX3, RGCC, RGS2, RHOB, RPS26, RPS4Y1, S100Z, SETBP1, SH3BP5, SKIL, SLC2A3, SOCS2, SOCS3, SPAG17, TAGAP, TIPARP, TMEM156, TPM2, TRH, TSC22D1, TSC22D2, ZBTB16

Column: mmc8.xlsx-JMML_vs_Ontogeny_Myeloid-Supplemental_Table_7_Differentially_expressed_genes_between_JMML_and_MF_versus_normal_ontogeny_in_each_lineage_related_to_Figure_6
Genes (140): ADGRE5, AHNAK, AKR1C3, ALYREF, ANKRD13D, ANXA1, ANXA2, APOBEC3C, AREG, ARIH1, BHLHE40, BRI3, BTAF1, CCL3, CCL3L1, CD52, CD81, CD83, CEBPB, CEBPD, CITED4, CLDN10, CLEC11A, CLEC2B, CSF1R, CST3, CTSZ, CXCL8, DLK1, DPPA4, DST, DUS1L, DUSP6, ECI1, ELANE, EMILIN2, EMP3, ENDOG, EREG, FBLN1, FOSL2, GADD45B, GATD3, GGA1, GNAI1, GNAS, GPR183, GSTM5, H1-10, H1-2, H1-4, H1-5, H2AC8, HDGFL3, HERPUD1, HLA-DQA1, HLA-DQB1, HLX, HNRNPH1, HOPX, HOXA10, HRH2, HSPA1A, HSPA5, ID2, IER3, IFI6, IFITM3, IGF2BP1, IGFBP2, IMPA2, IRS2, JUND, KBTBD11, KCNE5, KLF2, KLF4, KLF6, LGALS3BP, LMNA, LRRC75A, LST1, LTB, LYST, LYZ, MAP3K13, MARCHF1, MBD2, MGST1, MLLT3, MPND, MS4A3, MT-ATP8, MXD4, NFKBIZ, NLRP3, PDLIM2, PER1, PIM1, PLAAT4, PLK3, PLPPR3, PNP, PPP1R14B, PPP1R15B, PRSS21, PTPRE, PTX3, RASSF2, RETN, RGCC, RHOB, RIPOR2, RNASE6, RPS26, SAMHD1, SAP30, SELENOP, SERPINB8, SLC2A4RG, SLC66A2, SMAP2, SOCS2, SOCS3, TAF10, TAGAP, TIMP2, TIPARP, TNFAIP3, TRIB1, TSPOAP1, TUBB6, TXNIP, UBE2H, UBE2M, UBE2S, VEGFB, ZBED3, ZFP36, ZNF787

Column: mmc8.xlsx-MF_vs_Ontogeny_HSC_MPP-Supplemental_Table_7_Differentially_expressed_genes_between_JMML_and_MF_versus_normal_ontogeny_in_each_lineage_related_to_Figure_6
Genes (150): ABO, AFDN, AKR1C3, ANXA1, ANXA2, AREG, ARF5, ARMH1, BCL2A1, BIRC3, BTG3, C1QTNF4, CCDC175, CD151, CD33, CD48, CD53, CD9, CDK2AP1, CDKN1C, CFAP20, CLIC2, CLN8, CLU, COL6A2, CXXC5, DNAJB1, DPH3, DSC2, DUSP2, DUSP6, DYNLL1, EIF4A3, EIF4E3, ERN1, ESAM, FAM117A, FCER1A, FHL1, FHL2, FMNL1, GABARAP, GBP5, GCNT2, GLIPR2, GNAI1, GNG11, GOLGA8A, GUCY1B1, H1-10, H1-5, H2AC8, H2BC5, HBB, HERPUD1, HLA-DQA1, HLA-DQA2, HLA-DQB1, HNRNPA1L2, HSBP1L1, HSPA1A, HSPA1B, HSPA5, HSPG2, HSPH1, IFI44, IFI44L, IFI6, IFIT5, IFITM1, IGSF10, IRF1, IRF9, IRGQ, JAML, JUND, KIF13A, KLF4, KRT18, KRT8, LMNA, LRRC75A, MARCHF2, MCM2, MED12L, MEX3C, MGAT4A, MMP2, MPIG6B, MTURN, MX1, MYC, MYCN, NBPF14, NFKBIE, NPDC1, PBX3, PCDH9, PCLAF, PCNA, PDLIM1, PHACTR4, PIK3IP1, PNP, PRKAB2, PRKD3, PRKG1, PRSS2, PTMS, RGCC, RGS1, RGS2, RXFP1, S100A10, SCN9A, SDF2L1, SELENOM, SERTAD1, SETD7, SLC2A3, SOCS2, SOCS3, SPARC, SPPL2B, STAT1, STON2, STXBP5, SUSD3, TCEAL2, TCOF1, TIE1, TIPARP, TM4SF1, TMEM98, TNFAIP2, TP53INP1, TPSAB1, TRH, TRIM58, TRPS1, TSPAN2, TYMS, UNG, VWF, WWC3, ZBTB20, ZBTB37, ZFP36, ZMAT3, ZNF385D

Column: mmc8.xlsx-MF_vs_Ontogeny_Myeloid-Supplemental_Table_7_Differentially_expressed_genes_between_JMML_and_MF_versus_normal_ontogeny_in_each_lineage_related_to_Figure_6
Genes (155): ABO, ACY3, AFF3, AK4, AKR1C3, ALDH1A1, AREG, ARF5, ATXN1, AVP, BEX1, BIRC3, BSPRY, C1QTNF4, C3orf80, CALN1, CAST, CCL3, CCL3L1, CCNB1, CD151, CD7, CD83, CD9, CDK2AP1, CDKN1C, CENPM, CLIC2, CRELD2, CRIP1, CSF1R, CTSF, CXCL8, CXCR4, DLK1, DNAJB1, DNASE2, DSC2, DUSP2, DUSP6, EPSTI1, ERN1, FAM117A, FBLN1, FCGRT, FHL1, GBP1, GBP2, GBP4, GBP5, GLIPR2, GNG11, GOLGA8A, GOLGA8B, GPR183, H1-0, H1-5, H2AC25, H2AC8, HBA2, HBB, HERPUD1, HLA-DQA1, HLA-DQA2, HLA-DQB1, HNRNPA1L2, HSBP1L1, HSPA1A, HSPA5, HTATIP2, IER3, IFI44, IFI44L, IFI6, IFITM1, IFITM2, IFITM3, IGF2BP1, IL18, IRF1, IRF8, IRF9, IRS2, KCNE5, KIF13A, KLF4, KRT18, KRT8, LMNA, LY86, LYZ, MAMDC2, MANF, MED12L, MKI67, MMP2, MS4A3, MTURN, MX1, MX2, MYCN, NBPF14, NEK6, NFIX, NME2, NPDC1, NRXN2, NT5M, OPTN, PARP9, PBX3, PDLIM1, PLAUR, PLD4, PRKAB2, PRTN3, PTMS, PTX3, RETN, RGCC, RGS1, RGS2, RNASE6, RPL39L, S100A10, SAMD9L, SAMHD1, SCN9A, SCPEP1, SDF2L1, SERTAD1, SHF, SLC35D2, SLC7A5, SOCS2, SOCS3, STAT1, TK1, TM4SF1, TOP2A, TPSAB1, TPSB2, TRH, TRIB1, TRIM58, TRPS1, TSPAN2, TXNIP, UBE2C, UHRF1, XAF1, YPEL3, ZFP36, ZNF358, ZNF90

Column: mmc8.xlsx-MF_vs_Ontogeny_Erythroid-Supplemental_Table_7_Differentially_expressed_genes_between_JMML_and_MF_versus_normal_ontogeny_in_each_lineage_related_to_Figure_6
Genes (284): A1BG, ABO, ADAM28, AFF3, AHSP, ANXA1, ANXA2, APOL4, APOL6, ARMH1, ASF1B, ASPM, ATXN1, AUNIP, AURKA, AURKB, AUTS2, B2M, BIRC5, BSPRY, BUB1, C1orf21, CALHM6, CARD16, CAVIN1, CCDC42, CCNA2, CCNB1, CCNB2, CCZ1B, CD320, CD33, CD38, CD40LG, CD52, CD74, CD9, CDC20, CDC25A, CDC45, CDC6, CDCA4, CDCA5, CDCA8, CDK1, CDK2AP1, CDKN2C, CDKN3, CENPE, CENPM, CFD, CFH, CGREF1, CHD7, CHEK2, CHTF18, CKAP2L, CKB, CKS1B, CLEC2B, CLIC2, CLSPN, CLU, CPA3, CTSF, CTU2, DEPDC1B, DERL3, DHFR, DHRS9, DIAPH3, DLGAP5, DLK1, DSCC1, DUSP2, EEF1G, EPHB6, EPSTI1, ERAP2, EREG, FAM117A, FAM89A, FANCD2, FBLN1, FBLN2, FBXO5, FCER1A, FEN1, FHL1, FIRRM, FKBP4, FMNL1, FOXJ1, FREM1, GABARAP, GADD45G, GAL, GALE, GBP4, GINS2, GINS3, GMNN, GOLGA8A, GOLGA8B, GSN, GTSE1, GUCY1B1, H1-5, H2AC12, H2BC9, HAUS8, HBG2, HLA-A, HLA-B, HLA-C, HLA-DMA, HLA-DPA1, HLA-DPB1, HLA-DQA1, HLA-DQA2, HLA-DQB1, HLA-DRB1, HLA-E, HLA-F, HMGA1, HMMR, HNRNPA1L2, HPDL, HSBP1L1, HSD3B7, HSPA1A, HSPA5, HSPA8, HTATIP2, IFI27L2, IFI44, IFI44L, IFI6, IFIH1, IFIT3, IFITM1, IFITM3, IGF2BP1, IGF2BP3, IGSF10, IL18, INAFM2, IRF1, IRF9, ITGA5, JPT2, KIF11, KIF15, KIF23, KIF2C, KIFC1, KRT18, KRT8, KYNU, LAT2, LEF1, LEPR, LIG1, LITAF, LPP, LTC4S, MCM10, MCM2, MCM7, MED12L, MEIS2, MKI67, MND1, MPIG6B, MSRB3, MTFR2, MYBL2, MYCN, MYCT1, MYL4, NBPF14, NCAPG, NCAPH, NDC80, NEFH, NFE2L3, NME2, NUF2, OPTN, ORC1, ORC6, PARP14, PARP9, PBX3, PCDH9, PCNA, PDSS1, PGAM1, PHACTR4, PIK3IP1, PKMYT1, PLAAT4, PLXDC2, PNMT, POC1A, POLA2, POLR1G, PRKACB, PRKCB, PRKG2, PSMB10, PSMB8, PSMB9, PSMC3IP, PTMS, RAB33A, RAC3, RAD51AP1, RCSD1, RFC4, RGCC, RGS19, RPL39L, RRM2, S100A10, SAMD9L, SCN9A, SDF2L1, SGO1, SH3PXD2A, SHCBP1, SIAH2, SKA3, SKAP1, SLC25A10, SLC29A1, SLC35D2, SLC43A3, SMIM3, SOCS2, SOS1, SPAG5, SPC25, SPDL1, STAT1, STXBP6, SUSD3, TAP1, TCF19, TEDC2, TIMP3, TIPIN, TK1, TMEM65, TMEM98, TNFSF13B, TOP2A, TP53INP1, TPSAB1, TPSB2, TRAIP, TRIP13, TROAP, TSPAN2, TTK, TUBA1B, TUBB4B, TYMS, UBE2C, UBE2T, UBE2V1, UHRF1, VAMP5, VAV3, VWDE, WDR4, XAF1, XK, YPEL3, YPEL4, ZBTB20, ZNF385D, ZNF90, ZWINT
